Gene lists read by software from the paper's tables and supplementary files (Rummagene). Names were converted to human gene symbols, whatever the organism studied; row order is not kept.

Genes (10): AP3B1, ITK, LYST, PRF1, RAB27A, SH2D1A, STX11, STXBP2, UNC13D, XIAP
Column: 12881_2019_922_MOESM2_ESM.docx-0-Gene_Symbol; 12881_2019_922_MOESM2_ESM.docx-0-HGNC_ID
Caption: 74 pathogenic or likely pathogenic mutations in LYST gene had been reported (Additional file **2**)  Additional file 2: Table S1. Information of custom-designed amplicon sequencing panel for CHS and related disorders

Paper: PMC6943916
